Gene lists read by software from the paper's tables and supplementary files (Rummagene). Names were converted to human gene symbols, whatever the organism studied; row order is not kept.

Genes (8): C12orf57, C2, C3, C4A, C5, C6, C7, C9
Column: plants-10-00286.nxml--Code; plants-10-00286-s001.xlsx-Fig_1B_apoptosis-Unnamed_13; plants-10-00286-s001.xlsx-Fig_2A_insulin_mRNA_expression-Unnamed_11; plants-10-00286-s001.xlsx-Fig_2B_insulin_content-Unnamed_13; plants-10-00286-s001.xlsx-Fig_2C_insulin_in_medium-Unnamed_13; and 1 more
Caption: EVOO. To simplify the presentation of data, each compound was assigned an alphanumeric code (**Table 1**)  Each phenolic compound was assigned an alphanumeric codeC1C2C3C4C5C6C7C8C9C10C11C12

Paper: PMC7913337
